Paper: PMC12790989
Gene lists read by software from the paper's tables and supplementary files (Rummagene). Names were converted to human gene symbols, whatever the organism studied; row order is not kept.

Column: mmc1.pdf-1-SHISA3; mmc7.pdf-7-SHISA3
Genes (6): CHRNA9, APBB2, ATP8A1, PHOX2B, BEND4, TLR1

Column: mmc4.xlsx-Table_S5_TESLA-seq_CaREs_result-gene; mmc5.xlsx-Table_S6_TESLA-seq_gRNA_results-gene
Genes (30): TLR6, APBB2, UCHL1, SLC30A9, BEND4, ATP8A1, N4BP2, RBM47, TLR10, PDS5A, WDR19, LIAS, NSUN7, UGDH, KLHL5, LIMCH1, SHISA3, CHRNA9, GNPDA2, FAM114A1, UBE2K, TLR1, GUF1, TMEM156, SMIM14, YIPF7, PHOX2B, RFC1, TMEM33, DCAF4L1
